Paper: PMC8761372
Source: Rummagene, which extracts columns of genes from supplementary tables. Genes are given as human symbols even where the study used another organism, and not in the table's order.

Column: v1.xml-Table_2-Cytokine
Genes (8): ANGPTL4, CCL1, CCL13, HGF, IL6, PECAM1, TIMP1, VEGFA
